Paper: PMC2745088
Gene lists read by software from the paper's tables and supplementary files (Rummagene). Names were converted to human gene symbols, whatever the organism studied; row order is not kept.

Column: v1.xml-Table_1-C_elegans_protein_gene_name
Genes (15): AHCTF1, BUB3, CENPC, CLASRP, KIF2C, KNTC1, MIS12, NCAPD3, NDC80, NUF2, PAFAH1B1, SMC2, SPC24, SPC25, ZWILCH

Column: v1.xml-Table_2-Condensin_I_like_Dosage_compensation_Condensin_IDC
Genes (7): NCAPD2, NCAPD3, NCAPG2, NCAPH, SMC1A, SMC2, SMC4
